Paper: PMC7779058
Source: Rummagene, which extracts columns of genes from supplementary tables. Genes are given as human symbols even where the study used another organism, and not in the table's order.

Column: gkaa997.nxml--Target
Caption: drugs are associated with 551 bioactivity points from ChEMBL (65.5%), manual curation from literature (**2**)  New active pharmaceutical ingredients with novel mechanisms of action approved since the 2018 release of DrugCentralSELPGDF11, MSTNIFNGSNAP25rivaroxaban, apixabanEGLN1, EGLN2, EGLN3IDH1SOSTCALCACALCRLHTR1FGPR55MC4RNTRK2, NTRK3NTRK2, NTRK3, ROS1PIK3CGROS1, LTK, FER, FES, NTRK2, NTRK3, PTK2, PTK2B, TNK2SYKCD4IL3RAXPO1ALAS1APOC3DMDFGF23HBA1SLC5A1SLC9A3CD79BNECTIN4VWF
Genes (25): ALAS1 APOC3 CALCA CALCRL CD4 CD79B DMD FGF23 GPR55 HBA1 HTR1F IDH1 IFNG IL3RA MC4R NECTIN4 PIK3CG SELP SLC5A1 SLC9A3 SNAP25 SOST SYK VWF XPO1
